Paper: PMC10937589
Source: Rummagene, which extracts columns of genes from supplementary tables. Genes are given as human symbols even where the study used another organism, and not in the table's order.

Column: fimmu-15-1342837.nxml-Table_1-Gene
Genes (13): AFF3, CCL2, CCR5, CXCL8, DACH1, GABRR1, IL1A, IL1B, IL6, IRF5, TNF, TNFRSF19, UMOD
